Paper: PMC6585089
Source: Rummagene, which extracts columns of genes from supplementary tables. Genes are given as human symbols even where the study used another organism, and not in the table's order.

Column: 12888_2019_2172_MOESM2_ESM.xlsx-Sheet3-Unnamed_3
Caption: 711 genes associated with the 1000 sites with the lowest p values (Additional file **2**)  Table S1 Result of DAVID 6.8 analysis of the 711 genes associated with the 1000 sites. It shows a result of DAVID 6.8 analysis of the 711 genes associated with the 1000 sites with the lowest p values of association analysis. (XLSX 99 kb)
Genes (616): AACS, ABCA13, ABHD16A, ABLIM1, ABLIM2, ABRAXAS1, ABTB2, ACADS, ACRV1, ADAP1, ADARB2, ADGRL2, ADRA2B, ADSS1, AEBP2, AGAP1, AGAP3, AGPAT1, AGTPBP1, AIFM1, AIRIM, AJAP1, AK3, AKAP10, AKR1B15, ALDH8A1, AMACR, ANAPC4, ANK2, ANKFY1, ANKRD17, ANKRD39, ANKRD42, ANKRD54, ANKRD7, ANKS1A, ANP32A, ANP32E, AP3B2, ARF3, ARFGAP1, ARHGAP22, ARHGEF1, ARHGEF10, ARHGEF11, ARHGEF6, ARL10, ARMC8, ARNT, ART3, ASAP1, ASAP3, ASPH, ATP6V1E1, ATPAF1, ATR, ATXN7L1, AZI2, BAIAP2, BAZ2A, BEND2, BEX2, BHLHE40, BLK, BMI1, BMP1, BSG, BTBD17, BTBD7, BUB1, C10orf67, C16orf54, C19orf25, C1QTNF1, C1orf216, C2orf68, C5orf24, CA6, CABYR, CACNA1H, CACNA1I, CACNB2, CAMKK2, CAPN15, CARS1, CASP7, CASZ1, CAV3, CBFA2T2, CBLL1, CBR4, CCDC136, CCDC141, CCDC62, CD81, CDH4, CDH5, CDON, CELA2A, CEP170B, CEP295, CFAP107, CGNL1, CHDH, CHFR, CHRM2, CHST1, CLCN1, CLCN5, CLHC1, CLIP1, CLIP2, CLN8, CLPTM1L, CLRN2, CNTN2, COL11A2, COL12A1, COL14A1, COL23A1, COL4A2, COL5A3, COL9A3, COPS7B, COX10, CPLANE2, CPLX2, CRPPA, CRTC2, CSF1R, CSH1, CSMD3, CYFIP1, DAXX, DBT, DDIT3, DDX21, DDX4, DENND3, DEUP1, DHCR24, DHX8, DIP2C, DIRAS1, DISP2, DLG4, DLGAP2, DNAAF5, DNAJC2, DNAJC27, DNAJC5, DNER, DNMT1, DUSP5, DYNC2I1, DYNLL1, DYSF, E4F1, EFNA2, EHMT2, EIF5B, EIPR1, ELK3, EMP2, EPDR1, EPHA8, EPHB1, EPHB4, ERC1, ERICH1, ESR2, ESRP2, ESRRA, ETFA, EVC, EXOC3L4, EXOC6, EYS, FAM161A, FAM162B, FAM171A1, FAM234B, FANCL, FAT1, FBRSL1, FCN3, FGFR1, FGGY, FMNL2, FOXK1, FOXK2, FOXN3, FRY, FSTL3, FUT5, FXYD7, FYN, GAB1, GAB2, GABARAPL1, GATA2, GDF11, GDF7, GGT7, GLB1L2, GLO1, GLS2, GNAO1, GNB5, GNLY, GOLM2, GPATCH4, GPC6, GPR108, GPRASP3, GRB10, GRB2, GRHL1, GRIK4, GRIP1, GSDMD, GTF2F2, GTF3C1, HDAC4, HDAC7, HERC4, HMCES, HMGB2, HMGB3, HPCA, HRK, HSF4, HSPA4, HSPA9, HVCN1, IFFO1, IFI35, IFITM1, IFT56, IGF1R, IL12A, IL2RB, ING5, INTS1, IP6K2, IQSEC1, IRAG1, ISG20, ITGAE, ITGB4, ITM2B, ITPK1, IVD, JAKMIP3, KATNAL1, KATNAL2, KCNH4, KCNH8, KCNMA1, KCNQ1, KCTD15, KDM4B, KIF21B, KIF26A, KLC2, KLHDC4, KLHL42, KRT3, LAMA2, LAMA5, LDB1, LHFPL4, LHX5, LHX8, LIMD1, LIMS2, LITAF, LMF1, LMNB2, LONP2, LRRC7, LSM2, LSM7, LUC7L, LUZP1, MAD1L1, MADCAM1, MAGEB16, MAL, MAP2K3, MAP2K5, MAP3K10, MAP3K11, MAPK8IP3, MAPRE2, MARK3, MAST3, MDK, MECOM, MED14, MEF2D, MEIS1, MEOX1, MGAT1, MGAT5B, MGRN1, MLLT10, MMP16, MOBP, MORC1, MPP1, MPP3, MRC2, MRPL53, MRPS17, MRPS18B, MRPS26, MRTFA, MSI2, MTHFD1L, MTRES1, MUC2, MUC21, MYBPC3, MYBPHL, MYO16, MYO1D, MYOM2, MYT1L, NAGLU, NANOS3, NBEA, NCOR2, NDUFAB1, NEK9, NEUROD4, NFATC1, NFE2L1, NFIL3, NGFR, NHSL3, NINL, NMU, NOL4, NOS3, NOTUM, NRXN1, NXN, OBSCN, ODAD2, OSBPL6, OTUD5, OXCT1, P4HA1, PABPC1L, PAGE3, PAXX, PCNX2, PCNX4, PDCD1, PDE2A, PDE4A, PDE4DIP, PDE7B, PEX19, PEX5, PGBD5, PGD, PHC2, PHRF1, PIDD1, PIGG, PIMREG, PITPNM3, PLEC, PLEKHG2, PLIN5, PLK2, PLXNA3, PLXNB3, PLXNC1, PNPLA2, PNPLA7, POC1A, POLR2A, PON2, POP5, POU4F1, PPP1R11, PPP1R13B, PPP1R3F, PPP3CB, PREB, PRELID3A, PRKAG2, PRKAR1B, PROM1, PROZ, PRR5L, PRRT1, PRSS36, PTOV1, PTPN14, PTPRCAP, PTPRE, PTPRN2, PUM1, QTMAN, RAB11FIP3, RAB40B, RAB7A, RADIL, RALYL, RANBP17, RASAL1, RASGRP1, RBFOX1, RBFOX3, RBM25, RBM26, RBMS1, RFC1, RGL1, RHPN1, RNF41, RPH3AL, RPS16, RPS6KA5, RPTOR, RPUSD1, RPUSD3, RRP1B, RSBN1, RSL1D1, RSPH9, RTEL1, RTN1, RTN4R, RUFY4, RUNX1T1, RUNX3, RXRB, RXYLT1, SACK1D, SAMD4A, SCN1B, SCOC, SCRIB, SDC2, SDK1, SEC11A, SEC22C, SEZ6, SFN, SGPP2, SH2B3, SH3BGRL3, SH3PXD2B, SH3RF3, SHANK3, SHLD1, SHTN1, SIL1, SIM2, SIPA1, SKAP2, SKIC2, SKIL, SKP1, SLC12A8, SLC17A5, SLC1A6, SLC24A5, SLC25A24, SLC25A42, SLC25A43, SLC2A13, SLC35A3, SLC35F5, SLC41A1, SLC44A2, SLC4A1, SLC4A3, SLC9A3, SLCO2A1, SMC2, SMG9, SMO, SMYD3, SNAPC1, SNIP1, SNRNP35, SNTG2, SNU13, SOCS3, SOX1, SOX5, SPAG16, SPC24, SPEM1, SPPL3, SPSB4, SPTSSB, SRGAP3, SRM, SRRM3, STAU2, STING1, STK11IP, STK39, STOX1, STRAP, SYT7, TADA2B, TAF15, TAFA5, TAP2, TAPBP, TBL1XR1, TBX1, TCEA3, TCEAL3, TCERG1L, TCF7L2, TDRD10, TEAD4, TECTA, TEFM, TENM4, TERT, TEX14, TFCP2L1, TFIP11, THRAP3, TIAL1, TLE3, TMEM101, TMEM217, TMEM222, TMEM51, TMEM63A, TMEM72, TMEM87A, TNFRSF19, TNK2, TNRC18, TNS2, TNXB, TP53BP1, TRIB3, TRIM26, TRIM41, TRMT1, TRPC3, TSPAN32, TSPAN9, TTBK1, TVP23A, UBE3A, UBE4A, UBL3, UBL7, UFSP2, UGDH, UNC5A, UNC5B, UNC80, USF2, USP33, USP46, VARS1, VASH2, VEPH1, VIP, VPS4A, VPS53, VPS54, WDR19, WDR86, WFS1, WIPI2, WNT5A, XIAP, XK, XKRX, XYLT1, ZBED5, ZC3H12A, ZC3H3, ZCCHC14, ZDHHC6, ZFP42, ZFP92, ZFYVE1, ZFYVE27, ZHX2, ZNF114, ZNF17, ZNF2, ZNF235, ZNF239, ZNF256, ZNF346, ZNF384, ZNF429, ZNF485, ZNF496, ZNF541, ZNF583, ZNF598, ZNF610, ZNF672, ZNF689, ZNF844, ZSWIM4, ZZEF1
